Paper: PMC12549633
Gene lists read by software from the paper's tables and supplementary files (Rummagene). Names were converted to human gene symbols, whatever the organism studied; row order is not kept.

Column: fresc-06-1624757.nxml-Table_2-Code
Genes (7): KRT5 KRT10 KRT3 KRT4 KRT7 KRT9 KRT1
